Paper: PMC9178170
Source: Rummagene, which extracts columns of genes from supplementary tables. Genes are given as human symbols even where the study used another organism, and not in the table's order.

Column: JCSM-13-1771.nxml--Antigen
Caption: (qPCR) was carried out using SYBR Green Mastermix (Roche Applied Science) in a LightCycler **4**  Primers usedTGF‐1EDNRbCOL7A1FBN2MATN2RplP0B2M
Genes (27): ANPEP, BSG, CD24, CD36, CD44, CD47, CD81, CD82, CD9, CXCR4, FUT4, ITGA1, ITGA2B, ITGA5, ITGA6, ITGB1, ITGB3, ITGB4, MCAM, MME, NCAM1, NT5E, PECAM1, SDC1, TFRC, THY1, VCAM1

Column: JCSM-13-1771-s002.xlsx-Table_Upregulated_FibMop_vs_Mct-Table_of_Upregulated_genes_in_FibMop_FAPs_vs_Mct_FAPs
Caption: Differentially expressed genes were analysed with the Retrieve/ID mapping tool from the UniProt data**b**  Table S1b Table of Upregulated genes in FibMop FAPs vs Mct FAPs  Click here for additional data file
Genes (96): ABCC3, ABCC4, ACTB, ACTG1, ACTG2, ADM, ANGPT1, AP1S2, ATP23, BDKRB1, CAMK2N1, CASP1, CCDC9B, CCN1, CDH6, CLDN23, COL7A1, COLEC12, CORIN, CSPG4, CTSC, DBNDD1, DENND2A, DIO2, DKK3, DUSP10, EDNRB, EZR, FAM107B, FBN2, FOXF1, FOXQ1, GK, GPAT3, HGF, HHEX, HNRNPH1, HNRNPK, HOPX, HOXB7, HSPA1B, HSPA2, IGF2BP3, IGFBP5, ISOC1, ITPRID2, KCNJ2, KLHL13, KLHL5, LRIG1, LRP11, MAP3K20, MAP3K5, MATN2, MEIS1, MEIS2, MIPEP, MYLK, NACAD, NAPRT, NECTIN3, NR2F1, NXN, OSGIN1, PCDH18, PDE5A, PDLIM1, PFKFB3, PHLDA1, PIR, PITX1, PTGER2, PTN, RAB11FIP1, RASL12, RASSF2, RGS17, SEMA3A, SLC2A12, SLC2A8, SLC35F3, SLC7A2, SMAP2, SMIM1, SMS, SPON2, STAMBPL1, STOM, TBX1, TCF21, TMEM51, TNFRSF19, TSC22D2, VWA5A, WLS, ZFP36L2

Column: JCSM-13-1771-s002.xlsx-Table_Upregulated_FibMop_vs_Mct-Unnamed_1
Genes (92): ABCC3, ABCC4, ACTB, ACTG1, ACTG2, ADM, ANGPT1, AP1S2, BDKRB1, CAMK2N1, CASP1, CCDC9B, CCN1, CDH6, CLDN23, COL7A1, COLEC12, CORIN, CSPG4, CTSC, DBNDD1, DENND2A, DIO2, DKK3, DUSP10, EDNRB, EZR, FAM107B, FBN2, FOXF1, FOXQ1, GK, GPAT3, HGF, HHEX, HNRNPH1, HNRNPK, HOPX, HOXB7, HSPA2, IGF2BP3, IGFBP5, ISOC1, ITPRID2, KCNJ2, KLHL13, KLHL5, LRIG1, LRP11, MAP3K20, MAP3K5, MATN2, MEIS1, MEIS2, MIPEP, MYLK, NACAD, NECTIN3, NR2F1, OSGIN1, PCDH18, PDE5A, PDLIM1, PFKFB3, PHLDA1, PIR, PITX1, PTGER2, PTN, RAB11FIP1, RASL12, RASSF2, RGS17, SEMA3A, SLC2A12, SLC2A8, SLC35F3, SLC7A2, SMAP2, SMIM1, SMS, SPON2, STAMBPL1, STOM, TBX1, TCF21, TMEM51, TNFRSF19, TSC22D2, VWA5A, WLS, ZFP36L2

Column: JCSM-13-1771-s001.xlsx-Feuil1-ensembl_gene_id
Caption: needed to decipher specific changes in muscle‐associated fibrosis in pathological conditions like OPMD (Table **S2**)  Table S2 Table of differentially expressed genes in FibMop FAPs vs FibMct FAPs  Click here for additional data file
Genes (682): A4GALT, AASDH, ABCC5, ABHD14A, ABHD4, ACBD7, ACOX2, ACSL5, ACTB, ADA, ADA2, ADCY3, ADD3, ADISSP, ADPRM, AGO2, AK1, AK3, AK5, AKR1C4, ALYREF, ANAPC13, ANKRA2, ANKRD28, ANKRD33, ANKRD36B, ANTXR1, ANXA4, APAF1, APBB3, APCDD1L, APOL2, APOL3, APPBP2, ARHGAP30, ARHGAP33, ARL1, ARL5A, ARL6IP5, ARL9, ARMCX3, ARMH4, ASB1, ASB8, ASPH, ASPM, ATAD2, ATAD3A, ATG101, ATL1, ATMIN, ATP8B4, ATRAID, AURKA, B4GALNT4, BARD1, BBOF1, BBS2, BCL2L12, BCL3, BEND6, BHMT2, BIRC5, BOP1, BRWD1, BSG, BTN3A1, C17orf58, C1QTNF5, C1S, C3orf18, C3orf52, CC2D1B, CCDC127, CCDC174, CCDC66, CCDC80, CCNI2, CCZ1B, CD99, CDC42EP2, CDC42EP3, CDC42EP4, CDCA5, CDCA7, CDKN3, CDO1, CDT1, CEBPD, CELF1, CEMIP2, CENPA, CENPE, CENPF, CENPW, CEP131, CFAP68, CFB, CHEK1, CHML, CHPF, CHST15, CKAP2L, CKS2, CLEC3B, CLK4, CLN5, CMTM8, CNN2, COG3, COL11A1, COMMD3, COQ3, CORIN, CORO1C, CPE, CPQ, CPT1C, CRIP2, CRK, CRTAP, CRY1, CRYBB2, CSGALNACT2, CST3, CTBS, CTH, CTSH, CTSO, CTSZ, CTTN, CYB561A3, CYB5D2, CYBRD1, CYCS, CYFIP2, CYP4V2, CYRIB, CYSRT1, DBNDD1, DBP, DCAF13, DCUN1D4, DDIT3, DDIT4, DDX10, DDX39A, DENND10, DHX58, DIAPH1, DIAPH3, DIS3L, DKC1, DNAJB4, DNAJC12, DNAJC27, DNASE2, DNMT1, DOCK10, DPY19L4, DTWD1, DUS1L, DUS3L, DUSP22, DYNC1H1, E2F7, ECH1, ECM1, EDEM2, EDN1, EEF2KMT, EEIG1, EFEMP2, EFHC2, EFHD2, EIF1B, EIF3CL, EIF4A1, ELL2, EMP1, ENDOV, EPHX1, EPS15, ERAP2, ERICH1, ERMP1, ERP29, ESYT2, ETS2, ETV3, EWSR1, EZH2, EZR, F11R, F2RL1, F3, FAM3A, FAM8A1, FANCD2, FANCE, FAS, FASTK, FAXDC2, FBXL5, FBXO17, FCRLB, FEN1, FGF5, FGF7, FHIP2A, FIGNL1, FJX1, FNTA, FOSL1, FUCA1, FUS, GALNT16, GASK1B, GATC, GDE1, GET4, GINS2, GLE1, GNPDA2, GNPNAT1, GNS, GOLGB1, GPC6, GPD1L, GPX7, GPX8, GRK4, GUCD1, H2AZ1, H2BC5, H4C14, H4C3, HAS2, HAUS7, HBEGF, HELLS, HERC6, HES4, HEXA, HILPDA, HJURP, HMGA1, HMGB2, HMGN2, HMMR, HNMT, HNRNPA1, HNRNPA2B1, HNRNPA3, HNRNPAB, HNRNPC, HNRNPD, HNRNPH1, HNRNPK, HNRNPL, HNRNPM, HNRNPR, HPRT1, HSD17B14, HSPA2, HSPD1, HTRA1, HYAL1, HYOU1, IFI6, IFIH1, IFIT2, IFIT3, IFITM2, IFNAR1, IFT22, IGFBP4, IGFBP5, IGFBP6, IGIP, IL11, IL15, ILF3, IMPA2, INF2, ING2, INTS10, IPO9, IQCJ-SCHIP1, IRF2, IRF7, ISY1, ITGAE, IVNS1ABP, JUN, KAT2A, KCNMA1, KCTD14, KIF18A, KIF20A, KIF2C, KIFAP3, KLHL29, KLHL8, KMT5B, KRCC1, KRT24, LAMC1, LAMP2, LARP1B, LARP6, LDAF1, LGALS3BP, LMBRD1, LMNA, LRP10, LY6E, LY96, LYN, MAB21L1, MACROH2A2, MAD2L1, MAGEH1, MAGOHB, MANSC1, MAP2K3, MAP3K12, MAP3K3, MAP4, MARCHF2, MAZ, MBP, MCM7, ME3, METTL22, MGST2, MIS18A, MIX23, MKKS, MKNK2, MND1, MOB3C, MOSPD3, MPPE1, MRPL22, MX1, MXI1, MXRA7, MYH9, MYL5, N4BP2L2, NAPB, NBDY, NBEA, NCAPG, NCAPG2, NCEH1, NDN, NDUFB9, NEK2, NET1, NFATC1, NFE2L1, NIBAN1, NINJ2, NLN, NLRX1, NMRK1, NMT1, NOCT, NOP2, NOP56, NPR3, NQO2, NR1H2, NT5DC1, NUB1, NUPR1, NUSAP1, OAS2, ODC1, OGN, OIP5, OSBPL1A, P4HTM, PALM, PARP14, PARP9, PBK, PCED1A, PCYOX1, PCYT2, PDLIM5, PDPN, PDXDC1, PEX5, PFAS, PFKP, PGM1, PHF11, PHF19, PHLDA3, PIDD1, PIK3CB, PIK3R1, PILRB, PIM2, PIMREG, PITPNA, PITRM1, PLAAT4, PLAU, PLD2, PLEK2, PLEKHA1, PLEKHA6, PLK1, PLK4, PLXNB1, PNP, PNRC2, PODN, PODNL1, POLA2, POLD1, POLD2, POLE2, POLQ, POTEE, POTEM, PPAT, PPCS, PPIC, PPIL3, PPP1CA, PPP1R3C, PPP1R8, PPP2CA, PPP2R5C, PPRC1, PRCP, PRDX4, PRICKLE1, PRKDC, PRMT2, PROCR, PRPS1, PRRT3, PRSS3, PSAP, PSAT1, PSME4, PTBP1, PTGER4, PTPN2, PTPRU, QTRT2, R3HCC1L, RAB22A, RAB3B, RABL2B, RACGAP1, RAD21, RANBP1, RAP1GDS1, RBM12, RBM14, RBM24, RBM43, RBM4B, RBPMS, RBSN, RCL1, REEP5, REXO1, RGL1, RGS12, RNASEH2A, RNF130, RNF138, RNF216, RNF32, RNLS, RO60, RP2, RPGR, RPL36A, RPS21, RPS24, RRAS, RRP12, RRS1, RTP4, RUFY3, RUMY4, RWDD2A, S100A13, SACK1D, SAMD9, SAMD9L, SAP18, SARAF, SCCPDH, SCG5, SCN2A, SCPEP1, SCRG1, SDHAF1, SEC62, SEH1L, SELENOP, SEMA3C, SERGEF, SERP2, SERPINA3, SESN1, SH2B3, SHMT1, SHPK, SKA3, SLC20A1, SLC25A10, SLC25A24, SLC2A10, SLC35E2B, SLC35F2, SLC35F3, SLC39A1, SLC41A3, SLC44A1, SLC46A3, SLC7A2, SLC8B1, SMAP1, SMAP2, SMCO4, SMIM11, SMIM26, SMPD1, SMS, SMURF2, SNRNP70, SNRPA1, SNUPN, SNX2, SOD3, SPATA18, SPIN3, SPIN4, SPRTN, SPRY2, SRF, SRRT, SSC5D, SSPN, ST3GAL4, ST7L, STAT2, STAT5A, STAT6, STIL, STIM1, STMN1, STX3, SUGP2, SULF1, SULF2, SUMF1, SUV39H1, SVIL, SYPL1, SYT11, TAPBPL, TCAIM, TCEA2, TCP1, TCTN1, TENT5C, TERF1, TEX10, TEX264, TFAM, TFPI, TGFB3, TGM2, TINF2, TIPE1, TK2, TLCD5, TM4SF1, TM7SF2, TMBIM4, TMCC1, TMED4, TMEM134, TMEM140, TMEM230, TMEM42, TMEM45A, TMEM59L, TMEM91, TNFRSF1A, TOB1, TOMM7, TOP1MT, TOP2A, TPI1, TPM3, TPP1, TPX2, TRA2A, TRA2B, TRABD, TRAP1, TRERF1, TRIM13, TRIO, TRIQK, TTPAL, TUBA1A, TUBA1B, TUBA3D, TUBA4A, TUBB2A, TUBB3, TUBB4B, TUBG2, TUFT1, TUSC1, U2AF1, UBA2, UBAC2, UBE2C, UBL3, UBQLN1, UBQLN4, UBR1, UBXN4, UCK2, UHRF1, UTP14A, UTP18, VCL, VKORC1, VPS36, VRK3, VSIR, VWA8, WARS1, WASHC3, WBP2, WDR27, WDSUB1, WNT5A, WRAP53, XAF1, YAF2, YWHAB, ZBTB2, ZC3H12B, ZC3HAV1, ZCWPW1, ZDHHC1, ZDHHC4, ZFP36L1, ZFPM1, ZHX2, ZMIZ1, ZMYND12, ZNF207, ZNF215, ZNF234, ZNF302, ZNF343, ZNF425, ZNF500, ZNF524, ZNF615, ZNF706, ZNF805, ZNF844, ZNG1E

Column: JCSM-13-1771-s001.xlsx-Feuil1-external_gene_name
Genes (696): A4GALT, AASDH, ABCC5, ABHD14A, ABHD16A, ABHD4, ACBD7, ACOX2, ACSL5, ACTB, ADA, ADA2, ADCY3, ADD3, ADISSP, ADPRM, AGO2, AK1, AK3, AK5, AKR1C4, ALYREF, ANAPC13, ANKRA2, ANKRD28, ANKRD33, ANKRD36B, ANTXR1, ANXA4, APAF1, APBB3, APCDD1L, APOL2, APOL3, APOM, APPBP2, ARHGAP23, ARHGAP30, ARHGAP33, ARL1, ARL5A, ARL6IP5, ARL9, ARMCX3, ARMH4, ASB1, ASB8, ASPH, ASPM, ATAD2, ATAD3A, ATG101, ATL1, ATMIN, ATP8B4, ATRAID, AURKA, B4GALNT4, BARD1, BBOF1, BBS2, BCL2L12, BCL3, BEND6, BHMT2, BIRC5, BOP1, BRWD1, BSG, BTN3A1, C17orf58, C1QTNF5, C1S, C3orf18, C3orf52, CC2D1B, CCDC127, CCDC174, CCDC66, CCDC80, CCDC92, CCHCR1, CCNI2, CCZ1B, CD99, CDC42EP2, CDC42EP3, CDC42EP4, CDCA5, CDCA7, CDKN3, CDO1, CDT1, CEBPD, CELF1, CEMIP2, CENPA, CENPE, CENPF, CENPW, CEP131, CFAP68, CFB, CFD, CHEK1, CHML, CHPF, CHST15, CKAP2L, CKS2, CLEC3B, CLK4, CLN5, CMTM8, CNN2, COG3, COL11A1, COMMD3, COQ3, CORIN, CORO1C, CPE, CPQ, CPT1C, CRIP2, CRK, CRTAP, CRY1, CRYBB2, CSGALNACT2, CST3, CTBS, CTH, CTSH, CTSO, CTSZ, CTTN, CYB561A3, CYB5D2, CYBRD1, CYCS, CYFIP2, CYP4V2, CYRIB, CYSRT1, DBNDD1, DBP, DCAF13, DCUN1D4, DDIT3, DDIT4, DDX10, DDX39A, DENND10, DHX58, DIAPH1, DIAPH3, DIS3L, DKC1, DNAJB4, DNAJC12, DNAJC27, DNASE2, DNMT1, DOCK10, DPY19L4, DTWD1, DUS1L, DUS3L, DUSP22, DYNC1H1, E2F7, ECH1, ECM1, EDEM2, EDN1, EEF2KMT, EEIG1, EFEMP2, EFHC2, EFHD2, EIF1B, EIF3CL, EIF4A1, ELL2, EMP1, ENDOV, EPHX1, EPS15, ERAP2, ERICH1, ERMP1, ERP29, ESYT2, ETS2, ETV3, EWSR1, EZH2, EZR, F11R, F2RL1, F3, FAM3A, FAM8A1, FANCD2, FANCE, FAS, FASTK, FAXDC2, FBXL5, FBXO17, FCRLB, FEN1, FGF5, FGF7, FHIP2A, FIGNL1, FJX1, FNTA, FOSL1, FUCA1, FUS, GALNT16, GASK1B, GATC, GDE1, GET4, GINS2, GLE1, GNPDA2, GNPNAT1, GNS, GOLGB1, GPC6, GPD1L, GPX7, GPX8, GRK4, GSTT1, GUCD1, H2AZ1, H2BC5, H4C14, H4C3, HAS2, HAUS7, HBEGF, HELLS, HERC6, HES4, HEXA, HILPDA, HJURP, HMGA1, HMGB2, HMGN2, HMMR, HNMT, HNRNPA1, HNRNPA2B1, HNRNPA3, HNRNPAB, HNRNPC, HNRNPD, HNRNPH1, HNRNPK, HNRNPL, HNRNPM, HNRNPR, HPRT1, HSD17B14, HSPA1L, HSPA2, HSPD1, HTRA1, HYAL1, HYOU1, IFI6, IFIH1, IFIT2, IFIT3, IFITM2, IFNAR1, IFT22, IGFBP4, IGFBP5, IGFBP6, IGIP, IL11, IL15, ILF3, IMPA2, INF2, ING2, INTS10, IPO9, IQCJ-SCHIP1, IRF2, IRF7, ISY1, ITGAE, IVNS1ABP, JUN, KAT2A, KCNMA1, KCTD14, KIF18A, KIF20A, KIF2C, KIFAP3, KLHL29, KLHL8, KMT5B, KRCC1, KRT20, KRT24, LAMC1, LAMP2, LARP1B, LARP6, LDAF1, LGALS3BP, LMBRD1, LMNA, LRP10, LY6E, LY96, LYN, MAB21L1, MACROH2A2, MAD2L1, MAGEH1, MAGOHB, MANSC1, MAP2K3, MAP3K12, MAP3K3, MAP4, MARCHF2, MAZ, MBP, MCM7, ME3, METTL22, MGST2, MIS18A, MIX23, MKKS, MKNK2, MND1, MOB3C, MOSPD3, MPPE1, MRPL22, MX1, MXI1, MXRA7, MYH9, MYL5, N4BP2L2, NAPB, NBDY, NBEA, NCAPG, NCAPG2, NCEH1, NDN, NDUFB9, NEK2, NET1, NFATC1, NFE2L1, NIBAN1, NINJ2, NLN, NLRX1, NMRK1, NMT1, NOCT, NOP2, NOP56, NPR3, NQO2, NR1H2, NT5DC1, NUB1, NUPR1, NUSAP1, OAS2, ODC1, OGN, OIP5, OSBPL1A, P4HTM, PALM, PARP14, PARP9, PBK, PCED1A, PCYOX1, PCYT2, PDLIM5, PDPN, PDXDC1, PEX5, PFAS, PFKP, PGM1, PHF11, PHF19, PHLDA2, PHLDA3, PIDD1, PIK3CB, PIK3R1, PILRB, PIM2, PIMREG, PITPNA, PITRM1, PLAAT4, PLAU, PLD2, PLEK2, PLEKHA1, PLEKHA6, PLK1, PLK4, PLXNB1, PNP, PNRC2, PODN, PODNL1, POLA2, POLD1, POLD2, POLE2, POLQ, POTEE, POTEM, PPAT, PPCS, PPIC, PPIL3, PPP1CA, PPP1R3C, PPP1R8, PPP2CA, PPP2R5C, PPRC1, PRCP, PRDX4, PRICKLE1, PRKDC, PRMT2, PROCR, PRPS1, PRRT3, PRSS3, PSAP, PSAT1, PSMB9, PSME4, PTBP1, PTGER4, PTPN2, PTPRU, QTRT2, R3HCC1L, RAB22A, RAB3B, RABL2B, RACGAP1, RAD21, RANBP1, RAP1GDS1, RBM12, RBM14, RBM24, RBM43, RBM4B, RBPMS, RBSN, RCL1, REEP5, REXO1, RGL1, RGS12, RNASEH2A, RNF130, RNF138, RNF216, RNF32, RNLS, RO60, RP2, RPGR, RPL36A, RPS21, RPS24, RRAS, RRP12, RRS1, RTP4, RUFY3, RUMY4, RWDD2A, S100A13, SACK1D, SAMD9, SAMD9L, SAP18, SARAF, SCCPDH, SCG5, SCN2A, SCPEP1, SCRG1, SCRIB, SDHAF1, SEC62, SEH1L, SELENOP, SEMA3C, SERGEF, SERP2, SERPINA3, SESN1, SH2B3, SHMT1, SHPK, SKA3, SLC20A1, SLC25A10, SLC25A24, SLC2A10, SLC35E2B, SLC35F2, SLC35F3, SLC39A1, SLC41A3, SLC44A1, SLC46A3, SLC7A2, SLC8B1, SMAP1, SMAP2, SMCO4, SMIM11, SMIM26, SMPD1, SMS, SMURF2, SNRNP70, SNRPA1, SNUPN, SNX2, SOD3, SPATA18, SPIN3, SPIN4, SPRTN, SPRY2, SRF, SRRT, SSC5D, SSPN, ST3GAL4, ST7L, STAT2, STAT5A, STAT6, STIL, STIM1, STMN1, STX3, SUGP2, SULF1, SULF2, SUMF1, SUV39H1, SVIL, SYPL1, SYT11, TAPBPL, TCAIM, TCEA2, TCP1, TCTN1, TENT5C, TERF1, TEX10, TEX264, TFAM, TFPI, TGFB3, TGM2, TINF2, TIPE1, TK2, TLCD5, TM4SF1, TM7SF2, TMBIM4, TMCC1, TMED4, TMEM134, TMEM140, TMEM230, TMEM42, TMEM45A, TMEM59L, TMEM91, TNFRSF1A, TOB1, TOMM7, TOP1MT, TOP2A, TPI1, TPM3, TPP1, TPX2, TRA2A, TRA2B, TRABD, TRAP1, TRERF1, TRIM13, TRIO, TRIQK, TTPAL, TUBA1A, TUBA1B, TUBA3D, TUBA4A, TUBB2A, TUBB3, TUBB4B, TUBG2, TUFT1, TUSC1, U2AF1, UBA2, UBAC2, UBE2C, UBL3, UBQLN1, UBQLN4, UBR1, UBR7, UBXN4, UCK2, UHRF1, UTP14A, UTP18, VARS1, VCL, VKORC1, VPS36, VRK3, VSIR, VWA8, WARS1, WASHC3, WBP2, WDR27, WDSUB1, WNT5A, WRAP53, XAF1, YAF2, YWHAB, ZBTB2, ZC3H12B, ZC3HAV1, ZCWPW1, ZDHHC1, ZDHHC4, ZFP36L1, ZFPM1, ZHX2, ZMIZ1, ZMYND12, ZNF207, ZNF215, ZNF234, ZNF302, ZNF343, ZNF425, ZNF500, ZNF524, ZNF615, ZNF706, ZNF805, ZNF844, ZNG1E

Column: JCSM-13-1771-s004.xlsx-Table_Upregulated_FibMct_vs_Mct-Table_of_Upregulated_genes_in_FibMct_FAPs_vs_Mct_FAPs
Caption: peptides, transmembrane domains, and unconventional protein secretion using OutCyte v1.0 22 prediction tools (Table **S1a**)  Table S1a Table of Upregulated genes in FibMct FAPs vs Mct FAPs  Click here for additional data file
Genes (101): ABCC4, ACVRL1, ADGRA2, AKR1C4, ANGPT1, ATP23, ATP8B4, BDKRB1, C1R, CACNB3, CAMK2N1, CASP1, CCN1, CDH6, COL7A1, COLEC12, DCN, DENND2A, DKK3, ECM1, EDNRB, ELANE, EYA2, F10, FBLN1, FBN2, FGF13, FOXF1, FOXF2, GBP2, GJA3, GRK5, H2BC21, HSPA1B, IGF2BP3, IGFBP5, ITM2C, JUN, KCNJ2, KLHL13, KLHL5, LAMA5, LRIG1, LRIG3, LRP11, LRRC17, LTBP4, MAP3K20, MAPK10, MATN2, MBP, MEIS1, MEIS2, MFAP4, MIPEP, MYLK, NACAD, NID2, NR2F1, NXN, OSGIN1, PBX3, PCDH18, PDE5A, PDLIM1, PGD, PIR, PLAAT4, PLEKHA6, PLPP3, PPP1R3C, PTN, QPRT, QSOX1, RAB11FIP1, RASD2, RASL12, RASSF2, SEL1L3, SELENOP, SEMA3A, SEPTIN5, SHISAL1, SLC2A12, SLC2A8, SMPDL3A, SPON2, SPTSSA, SSBP2, ST3GAL1, STAMBPL1, STOM, TBX1, TCF21, TLE1, TMEM140, TNFRSF19, VCAM1, WLS, WNT2B, ZFP36L2

Column: JCSM-13-1771-s004.xlsx-Table_Upregulated_FibMct_vs_Mct-Unnamed_1
Genes (97): ABCC4, ACVRL1, ADGRA2, AKR1C4, ANGPT1, ATP8B4, BDKRB1, C1R, CACNB3, CAMK2N1, CASP1, CCN1, CDH6, COL7A1, COLEC12, DCN, DENND2A, DKK3, ECM1, EDNRB, EYA2, F10, FBLN1, FBN2, FGF13, FOXF1, FOXF2, GBP2, GJA3, GRK5, H2BC21, IGF2BP3, IGFBP5, ITM2C, JUN, KCNJ2, KLHL13, KLHL5, LAMA5, LRIG1, LRIG3, LRP11, LRRC17, LTBP4, MAP3K20, MAPK10, MATN2, MBP, MEIS1, MEIS2, MFAP4, MIPEP, MYLK, NACAD, NID2, NR2F1, OSGIN1, PBX3, PCDH18, PDE5A, PDLIM1, PGD, PIR, PLAAT4, PLEKHA6, PLPP3, PPP1R3C, PTN, QPRT, QSOX1, RAB11FIP1, RASD2, RASL12, RASSF2, SEL1L3, SELENOP, SEMA3A, SEPTIN5, SHISAL1, SLC2A12, SLC2A8, SMPDL3A, SPON2, SPTSSA, SSBP2, ST3GAL1, STAMBPL1, STOM, TBX1, TCF21, TLE1, TMEM140, TNFRSF19, VCAM1, WLS, WNT2B, ZFP36L2
